Paper: PMC6681125
Gene lists read by software from the paper's tables and supplementary files (Rummagene). Names were converted to human gene symbols, whatever the organism studied; row order is not kept.

Column: cmar-11-7123.nxml--Protein
Caption: Green qPCR Master Mix (Vazyme Biotech Co., Ltd, Nanjing, China) and 300 mM primers (**Table 1**)  Profiler protein array results for EVs-treated PBLs (Malignant EVs group vs Benign EVs group)Benign EVsSLAMPARCTIM-3SDF-1aMCP-4HGF RWIF-1CD163OPGIL-1 F5IL-20CD48IL-17CIL-1 R5P-CadherinFGF-9GROaCA15-3MIP-3bSIGIRRTRANCEMCP-2IL-18TWEAKSyndecan-1Dkk-4Prostasin
Genes (16): CCL13, CCL19, CCL8, CD163, CD48, CXCL1, FGF9, IL17C, IL18, OCA2, SIGIRR, SLAMF1, TNFRSF11B, TNFSF11, TNFSF12, WIF1
